Paper: PMC12561325
Source: Rummagene, which extracts columns of genes from supplementary tables. Genes are given as human symbols even where the study used another organism, and not in the table's order.

Column: biomedicines-13-02410.nxml-Table_2-Non-MRONJ; biomedicines-13-02410.nxml-Table_3-Marker
Genes (5): SPP1, ALPL, ACP5, TNFSF11, TNFRSF11B
